Paper: PMC12647984
Source: Rummagene, which extracts columns of genes from supplementary tables. Genes are given as human symbols even where the study used another organism, and not in the table's order.

Column: ALZ-21-e70929.nxml-TABLE_2-Gene
Genes (17): ADPRS, C1S, CDK7, EGFL8, EIF2AK1, ELK4, HCCS, IDH3B, MFSD12, P3H1, PAPOLA, PEF1, SNX22, TATDN2, TMA7, TRMT1L, WFS1

Column: ALZ-21-e70929.nxml-TABLE_3-Gene
Genes (52): ABCA1, ABCA7, ABI3, ACE, ADAM17, ANK3, ANKH, APOE, APP, BIN1, CASS4, CD2AP, CD33, CLU, CR1, CTSB, CTSH, DOC2A, EED, EPHA1, GRN, ICA1, IDUA, JAZF1, MAF, MAPT, MME, MYO15A, PICALM, PLCG2, PLD3, PLEKHA1, PSEN1, PSEN2, PTK2B, RBCK1, RHOH, SEC61G, SHARPIN, SIGLEC11, SLC2A4RG, SNCA, SORL1, SPI1, TARDBP, TMEM106B, TNIP1, TPCN1, TREM2, TSPAN14, WDR12, WDR81

Column: ALZ-21-e70929-s003.docx-0-Supplementary_Table_1_Relative_expression_of_the_13_mtDNA-encoded_structural_genes
Genes (13): MT-ATP6, MT-ATP8, MT-CO1, MT-CO2, MT-CO3, MT-CYB, MT-ND1, MT-ND2, MT-ND3, MT-ND4, MT-ND4L, MT-ND5, MT-ND6
